Paper: PMC11542462
Source: Rummagene, which extracts columns of genes from supplementary tables. Genes are given as human symbols even where the study used another organism, and not in the table's order.

Column: 40364_2024_682_MOESM1_ESM.docx-0-Target; 40364_2024_682_MOESM1_ESM.docx-2-gene
Genes (15): ZIC4, ONECUT2, ELAVL4, PCDHGA1, MSC, DMRTA2, PCDH17, GFRA1, POU4F2, RYR2, GSX1, TAFA2, H4C6, SIX6, PENK
